Source: Rummagene, which extracts columns of genes from supplementary tables. Genes are given as human symbols even where the study used another organism, and not in the table's order.

Genes (1967): NKX3-1, CRTC1, EOMES, ZNF578, ZNF141, EVX1, E2F4, ZNF157, DLX4, ZNF133, HCFC1, ZNF345, ZNF502, ARHGAP35, ZNF30, H1-3, JMJD1C, APBB2, ZNF565, TSC22D1, ZDHHC15, SREBF2, TP53, ZNF114, GCFC2, TLE5, GTF3C4, JUNB, AFF1, IRX3, H2BC9, HAND1, ZBTB20, POLR2C, CREBZF, JADE2, FOXP4, MEN1, PRRX2, PAWR, ATF2, PITX2, SIM2, TIAL1, FOXE1, ZSCAN18, ZFHX3, HIF1A, PSIP1, ZNF226, MEOX2, KLF11, ZNF107, ZNF581, UBP1, LIMD1, SMAD7, STAT1, OLIG1, TBX3, PATZ1, ZNF45, GATA4, FOXL2, POLR2E, PLAGL1, HOXA1, NELFCD, RCOR2, NCOA2, LHX4, YBX3, NR4A2, VCY, ZNF37A, NFKBIA, ZNF615, MMS19, DEK, XPC, L3MBTL2, TRIM31, IRX4, EP300, KCNIP3, ZNF189, ELL3, ZNF688, HOXB1, LDB1, ZBTB1, ZNF83, NHLH1, AKAP17A, KMT2A, NKX2-2, BMAL1, MED21, ZNF441, PGBD1, ZNF75A, TRIM24, KDM4A, ZNF549, LHX9, PROP1, VAX2, TSC22D4, CHD1, ZNF444, ZNF426, STAT6, JRK, BUD31, ZNF462, SRSF1, YY1, HEY1, TCF15, LMX1A, CASZ1, ZIC2, FOSB, ARNT, MAFG, ALYREF, KAT2B, DCP1A, HOXD10, ARID4A, TRIM22, ZNF280A, POU2F3, ZHX1, H1-6, SOX3, HMGB4, NFKB2, DPF2, ZBTB10, ERG, FOXF1, BATF3, RSF1, SHPRH, FLI1, ZNF268, AEBP1, ANKRD30A, STAT2, ZNF610, ELOC, VEZF1, ANKZF1, ALX4, TRIM32, KLF10, SFSWAP, ETV1, GTF2H2, RFX2, NR2F1, CTCFL, SUPT3H, ZNF436, ASXL1, GRHL1, NPAS1, OLIG3, POU2AF1, HIVEP3, POLR2B, SIRT5, DNAJC2, SIX6, ZBTB32, MDM4, HEYL, HNF1B, ETV5, BIN1, HOXC4, GTF2I, MCM9, CITED1, NPAS3, NPM1, POLR3H, HIF1AN, CREB5, ZNF580, SUPT4H1, MEOX1, ZNF358, MEIS3, CDX2, NR4A3, ZFP1, SCML2, FOXK2, SP3, SALL3, KLF2, NANOGNB, FOXA3, TAF11, HDAC9, ZNF44, BCLAF1, HMBOX1, HNRNPD, ELF1, GABPB2, ZFP30, MSC, TARBP1, LCORL, ZNF443, ZNF311, DHX38, ZNF165, ZNF653, HDAC5, SFPQ, ZNF213, HMG20B, ANKRD45, SMARCB1, ZNF513, ZNF689, ZNF471, GATAD1, SMARCA2, ZNF677, ID2, DAB2, RUNX3, GBX2, RAX2, MAX, SALL2, H1-2, ZNF8, ZNF75D, DRAP1, ZNF347, DENND4A, TP53BP1, ZNF32, KRABD4, CREB3L1, ZNF182, SAFB, BTG1, XRCC3, ZNF232, PAXBP1, POLR2G, TOX, SNAPC5, TCEANC2, ZMYM2, E2F3, ZNF138, HIF3A, INTS12, NFE2, NKX2-1, MAML1, TAF1, SP8, SMAD6, ESX1, SIX2, ZNF417, SRY, DPF3, PCBD1, HOXD4, HEXIM1, PHF14, RORC, MTF1, ATF7, SHOX, NFKBIL1, RORA, NR1D1, NCOA4, TFAP2C, HDAC1, GATA3, HCLS1, ZNF215, HOXA6, NCOA6, AFF3, SERTAD3, NFRKB, PTMA, ZNF214, PMS1, ZDHHC13, MEF2B, POLR2A, MSL3, ZSCAN12, SNRNP27, ELOA, FOXO4, MCM7, ZNF234, DLX1, BCL6, SRF, TGFB1I1, ZNF700, ZNF584, IKZF3, PAX1, SRSF2, NMI, PLAGL2, CHURC1, SUGP2, BRF1, GLI3, ZNF343, SF1, EN1, CTR9, GLIS2, HIVEP2, RYBP, TBX4, NELFE, ATOH1, WDHD1, ZNF71, VAX1, ZNF556, ZNF547, EIF5B, FUS, ZSCAN23, TBX22, ZNF34, ZFP14, CNOT8, FOXN3, CNOT7, CBX6, HMX1, TOB1, ZNF222, HOXB6, PHF21B, SMAD2, ZBTB8A, ZNF281, BTG2, ZNF550, ZNF555, DNMT3L, TEAD1, HSBP1, FOXA2, FOXP2, ZBTB7A, MCM3, PYGO1, ZNF350, RERE, ZNF644, H1-5, ZNF22, ZNF646, SOWAHC, NR1H2, BOLA2, IVNS1ABP, MNT, POLR3F, MCM2, PPARGC1A, ZNF641, SNAI3, ONECUT2, CREBL2, TCF7, EYA2, SIRT2, NKX6-1, TLE2, HOXA9, ELOB, ASB8, KDM5C, TCFL5, SREBF1, ZBTB18, CARF, PRDM2, MXD4, ZNF25, TRIM27, ILF2, MEIS1, ZNF626, ZNF334, CERS3, HOXD1, EZH1, BARHL2, SIRT4, RBM14, SOX17, SSX2, ZNF599, ZBTB2, FOXM1, TADA3, FUBP1, H2BC15, SAP18, WT1, EIF2AK2, SIX5, MPHOSPH8, SIN3B, ZNF48, JMY, UBE2K, FOXE3, CBX7, MRTFA, ZNF85, MED6, PITX3, EGR1, NPM2, EWSR1, ZNF142, DDB1, ZNF786, TCF12, LCOR, HNRNPAB, MYOD1, L3MBTL3, CNBP, HSF2, RBCK1, ZBTB6, ZNF267, ETV6, TARBP2, BCOR, PAX8, ZNF17, ZNF669, SPOCD1, H2BC21, ASCL3, ZNF74, NSD2, HOXA4, MEIS2, HLF, ZDHHC7, CHD2, NR5A2, BATF, HOXA2, E2F1, ZNF429, MSX1, ZFP42, ZNF862, ING3, CEBPG, ZBTB40, PRDM7, RFX5, ZNF256, ZNF180, ZNF100, SRSF5, PRDM13, ASB10, MLLT1, SERTAD1, WWP1, TOX4, NPAS2, MYF5, ASCL2, NAA15, ZNF80, KLF7, ZNF236, YBX1, ELF3, POLR3A, SMYD1, FOXD4L3, ZFP36, HHEX, SEC14L2, E2F2, ZNF491, HOXA3, ZNF24, ZDHHC6, ZNF445, FOXC1, TULP4, BRD8, PKNOX2, SIRT1, AEBP2, MYBL1, ESPL1, ZNF12, POU3F3, FIZ1, TRIM15, ANKRA2, MYOG, TRIP4, IRF1, ZNF410, FHL2, LMX1B, RXRB, ZNF512, ZDHHC1, ELK4, ZSCAN31, ZNHIT3, MBD3L1, GLI4, USF1, DIDO1, PNRC2, ZNF764, NAP1L3, RUVBL1, HOXA11, UBN1, EHMT2, SMARCA5, PYGO2, CHD7, RNF6, MYNN, HNRNPR, ETV2, ZNF283, ESR1, HOXD13, BARHL1, APC, ZNF280B, PHF21A, ALX1, ERCC3, POLR2I, ZNF175, ZNF638, NFX1, TP73, HOXC13, ZSCAN5A, DDIT3, ZNF211, CNOT4, POLR2D, ASCC3, FOXL1, ECD, FXR1, HSF4, MBD1, ZNF778, TBC1D2B, ZNF768, NFAT5, ZFP90, BLZF1, TEAD2, BRPF1, ZSCAN22, ZBTB7B, ZNF70, TFDP1, ZNF433, ZNF430, ZNF613, NCOR2, MAZ, ZNF121, TBXT, ZSWIM4, GMEB2, ZNF43, TCF19, ID4, TFAP2E, SMAD9, ZNF564, MXI1, HOXC11, ZNF200, ZNF223, POU1F1, POLR1E, LIN28A, HINFP, PARN, GTF2B, MAP3K7CL, OTX2, NFE2L1, PPARD, LHX1, PER3, POLR3C, ZNF655, CHAF1A, ZNF33A, ELK1, FEV, AATF, HOXA13, POU4F3, TOPORS, ZNF221, CRX, POLR1C, MLXIPL, ZNF519, EGR4, KLF6, NRIP1, ZNF135, PREB, DLX3, FBXO7, ZNF302, ZNF407, ATF1, EYA3, GTF2H3, PIAS2, NKX6-3, TRERF1, ZNF568, JUND, TGIF2LX, ZNF197, H2BC5, ZNF566, SNRPD1, LMO4, SNAPC1, ESRRB, HNRNPK, HOXB5, ZNF81, ABT1, ZNF627, CSRP2, ZNF217, ARID4B, ZNF251, KDM2A, TRRAP, ETV4, THRB, POU3F2, ZNF292, PIAS4, RNF19A, KDM5D, TFCP2L1, IGHMBP2, L3MBTL1, CBFA2T3, PHF3, POU5F1B, LDB2, TFEB, SRSF8, ZNF573, TBC1D22A, ZNF747, PHF12, MZF1, GTF2F2, ABL1, CREB3L4, HOPX, EED, KHDRBS2, TEF, SMARCA1, NFIC, FANK1, CREB1, RXRA, ZBTB9, OTX1, NR4A1, NSD1, ZNF229, NKX2-8, OVOL1, KAT6A, TAF1L, TBL1X, PHTF1, ZNF257, TRPS1, TAF1A, ZNF235, RUNX2, GZF1, ELF5, IRX1, MED4, ZBTB17, NR1I3, H2BC11, BRD7, BAZ1B, ZNF169, TBP, ZNF577, TOX2, ZNF219, ZIC1, ZNF480, COPS2, SSBP3, TAF15, MED31, MYCBP, SSBP2, SMARCD2, EMX2, SERTAD2, MYOCD, SOX21, KMT2B, TLX1, POLR3K, SOX6, MED17, NOTCH3, FOXN1, FOXN4, ASB3, MED20, MYEF2, KAT5, TFAP4, FCMR, KLF1, ZNF93, HMG20A, UIMC1, MIS18BP1, ZFP64, GTF3C1, ZFPM1, HOXB9, RB1, HMGN4, ATF3, RELB, GTF2E2, ZBTB45, TAF6L, SPIB, APEX1, MSX2, GTF3A, XRCC6, OLIG2, NANOG, MYT1, TCEANC, SAP30, ZNF597, ZNF446, JARID2, ZNF546, TAF6, ERCC2, DMRT3, CAVIN1, ZNF451, ZNF496, NFATC1, ZNF16, ZNF224, ZNF250, ETV7, SP140, ZBTB26, ZNF557, HES4, TBX18, EHF, RFX3, MNDA, HMGB3, HDAC4, MLLT10, KANK2, MEF2D, PRDM4, NSMCE3, PBX2, ANKRD10, TLE1, ZFPL1, ZBTB46, ZNF611, ZNF90, ZNF333, SP4, HAND2, CSDE1, SCML1, RBAK, DBP, ZBTB35, TAF5, TCF4, ZNF140, NR1I2, RFX1, ING4, ZNF875, TARDBP, SRCAP, GTF2A1L, RBM39, SS18L1, ZNF134, FIGLA, SIX4, ZNF398, ZFP28, NFATC4, ANKRD53, MED15, ZNF326, SIX1, IRF8, AR, HOXB3, ZNF432, ZNF675, ZNF143, ID3, NHLH2, ZNF679, MCM4, KLF16, RUNX1T1, KLF4, ZNF2, NFIX, GTF2E1, VDR, NR2E1, ZNF510, TSG101, ZNF623, SKIL, ZNF738, PBX3, ZNF230, ZNF101, TAF4B, SUGP1, SUPT7L, HEY2, ZNF408, LYL1, APBB1, HOXC5, ZNF695, PHOX2B, STAT3, FOXJ3, RBBP8NL, KHSRP, MEF2C, PLRG1, GMEB1, RLIM, SOX14, TCF20, ZKSCAN8, TRIM28, H2BC3, FOXJ1, LMO2, TSHZ1, ZNF649, RBBP4, EN2, HDAC3, PBX4, DAZAP2, GCM2, ZSCAN16, ZNF486, SSBP4, MLX, RELA, NR5A1, NAB1, ETV3, TAF4, SUPT16H, TAX1BP3, SHOX2, GCM1, ZNF416, PHF13, ZSCAN21, ZBTB21, EPAS1, ZKSCAN4, NR2E3, PEG3, DPF1, CNTRL, POLR1A, DDX54, MYBL2, PHF1, ZBTB39, DMBX1, PROX1, CEBPA, TSHZ2, ZNF275, ZNF540, SAP30BP, ATF6B, ZNF77, TNFAIP3, SOX13, EPC1, SLC2A4RG, EMX1, TFDP2, DACH2, LMO3, PRDM9, SRSF6, KRABD3, HDAC2, ATRX, PCBD2, TBR1, ZSCAN2, MLLT3, CUX2, KAT7, ZNF823, BRD1, ZNF184, KLF5, ZFY, AHCTF1, BHLHA15, ZFP62, ZNF524, GON4L, RARA, ZNF397, NIFK, ZNF431, CHD4, ZNF304, ZNF765, ZNF396, LHX6, PWP1, ISL2, PPARA, ZNF3, RFC1, RAD51, MAF, EBF3, ASB12, DR1, ZIM2, PTF1A, KDM4B, BRPF3, HDAC8, HOXA10, NAP1L2, MBD2, DNMT1, PHF23, GLI2, RHOXF1, POU2F1, ZFPM2, TLX3, NAB2, H1-10, SETBP1, HNRNPUL1, FBXL19, DEDD2, TCF3, HOXD12, SMARCD1, ESRRA, ZFHX2, SKI, ZNF551, TGIF1, HIVEP1, CLOCK, ZNF473, SPI1, ELAVL2, NRF1, CTDP1, POLR2J2, ESRRG, GATA6, NR1H3, MAFK, NKX2-5, TCF7L1, CREB3L3, CUX1, ZNF382, MAFF, ZNF33B, DMRT2, PAX9, ZIM3, RNF4, KLF9, ZNF354B, TAF10, MTF2, KDM5B, IKZF2, PIAS3, NFXL1, TRIP11, ZNF483, SSX4, ZNF395, POU6F2, PAX2, NR2F6, IRX5, MKX, TFAP2D, ZNF596, FOXS1, ARID3A, GSX1, SOX5, UTF1, ARNT2, SAFB2, PAPOLA, MED16, TTF2, HOXB4, FOXC2, TSC22D3, JUN, GATA2, ST18, RBL2, TGIF2LY, EBF1, TCEAL1, OVOL2, MYBBP1A, ZBTB48, SNAPC2, GTF3C5, ZNFX1, ASH2L, ZNF582, ZNF277, FOS, CDX1, ZDHHC16, TCF7L2, RBBP7, ZNF154, ZNF571, ZFP36L2, C1D, JADE1, SNW1, CBX8, MECOM, ASCC2, ANKS3, EYA4, TRIM29, IRF2BP1, RFXANK, MED7, ZNF709, PA2G4, BTAF1, POU4F1, TWIST1, ZNF14, ZNF570, DTX1, JDP2, ZNF624, HOXD11, BRWD1, ZSCAN10, RBMXL2, ABTB1, TAF1C, ZNF587, ALX3, GATAD2B, RFXAP, H1-4, TBX15, RBMX, DMRTB1, ID1, HOMEZ, POLR1B, FOXQ1, EBF2, DEDD, ZFP91, CELF3, ZNF713, BCL11A, SCAF8, DMTF1, RBM15, SPDEF, ZNF296, PHOX2A, ZNF282, PQBP1, HABP4, MPLKIP, PER1, SIRT3, TBPL1, TGIF2, CEBPZ, ZMYND11, RGS14, ING1, POU2F2, REL, BRIP1, RREB1, SATB1, ZNF440, CEBPD, ABTB3, ZBTB16, HOXC9, ASB11, ZNF714, SPO11, JAZF1, AGAP3, BCL3, SMARCA4, TCEA3, TEAD4, PDLIM1, HIRA, NFIL3, MED27, BHLHE41, MEF2A, ZNF384, VGLL2, ASH1L, RFX4, IRF7, ZNF331, SP7, ZNF254, PAPOLG, TLE3, SCAND1, PAX5, SPEN, RUVBL2, ZNF589, CBFA2T2, CBFB, MED30, SIN3A, POLR2J, HTATSF1, HES1, ELL2, HNF4G, PML, ANKRD55, HOXA7, CRAMP1, ZNF253, RAD51B, PRRX1, SOX2, GATA1, ELL, HOXD8, ANKRD7, MIXL1, ZNF420, CBX3, GATA5, ZNF554, NR2C2, ZNF559, MAFB, BARX1, HDAC11, ASB9, ZNF585A, KMT2C, HMGB2, HIPK2, POU3F4, CIITA, NFKBIZ, HSF1, TRIM21, NCOR1, GTF2F1, NR2C1, NELFB, HLX, ZBTB37, SMAD1, ORC2, HMGN3, ZNF383, POU6F1, ZSCAN1, HOXC8, PURA, RBPJ, TIGD4, NUPR1, ERF, ZKSCAN3, NSD3, TBX5, MCM5, FOXD1, GLI1, ZNF208, YEATS2, TMF1, POU5F2, MATR3, SCMH1, HSFY1, SNIP1, SCRT1, SOX15, ZNF18, MTA1, ZNF341, BNC1, ZNF335, FOSL1, ASB4, NDN, BACH1, PHF7, CIC, ZNF544, MXD3, FOSL2, ZNF500, ZC3H4, GSX2, ISL1, STAT5A, THRA, SMARCAD1, GLIS1, ANKRD54, ATF5, TRIM16, SMURF2, POU4F2, TONSL, TCEA2, ASB6, AIP, TSC22D2, ZNF41, ZBTB22, IRX6, CDC5L, ZNF593, PHF10, NRBF2, CENPK, HR, MED13, TCOF1, PAX4, PAX3, ZNF595, HSFX1, SOX9, NEIL2, STON1-GTF2A1L, SUPT6H, CTNNB1, PBXIP1, H1-0, NEUROG2, ZNF567, CNOT6L, NR1H4, SPZ1, SNAPC4, MED14, HBP1, KLF3, CTBP1, NFE2L3, NELFA, RNF14, ZNF404, ZNF76, EBF4, TFEC, ZNF592, IKZF1, ELF4, ZNF460, DEAF1, NR1D2, ZFP2, BACH2, E2F8, HMGN5, MBD3, BOLA1, TAF9B, NFE2L2, ZNF469, ANKRD49, ZNF394, AIRE, IKBKG, ZNF132, URI1, ZNF177, RLF, ASB1, USF2, ZNF317, ZNF501, ZBTB14, ZBTB11, SATB2, FHL5, GSC, PHF20, NFKBIB, PHF8, TFPT, TBX1, SIM1, BARD1, IKBKB, NKX3-2, HOXC10, HDGF, TOP2B, YAF2, BARX2, BMI1, ZNF84, ZNF155, ZFP37, FOXF2, TRIM33, MTA3, ZNF148, ZNF248, IRF6, CENPB, COIL, ZNF225, PIAS1, NR0B1, DDB2, COPS5, CSDC2, SALL4, GTF2H1, HOXB8, E2F6, ZNF493, ZNF454, LMO1, SSX5, ZNF418, GFI1, GABPA, HES6, ZBTB3, ZBTB34, HMGA1, POLR2K, POLR3D, VSX1, SRSF9, SSB, SIRT7, NFATC3, ANKS1A, ADNP, BPTF, FOXD4L1, RAI14, TCERG1, TIMELESS, RNPS1, PIR, DDX20, ZNF124, ZIC3, ZNF479, KAT6B, EZH2, LZTS1, ZNF92, GTF2H4, ZNF264, TRIP13, MYT1L, ZNF707, NR3C2, VGLL1, BRDT, GATAD2A, GSC2, PRP4K, MNX1, SP110, HNF4A, SNRPB, FOXJ2, CERS4, MLXIP, TAF9, KHDRBS1, ZBTB25, TAF13, ONECUT1, TRIM5, TAL2, SMAD3, ZNF708, GTF2A1, ZRANB2, SMAD5, UBTF, MED1, ZNF19, ZNF558, SRRM1, RNF141, PPAN, IRF9, ELK3, ZNF423, ELOA2, ZNF195, SRSF10, FOXO1, ZNF91, TOX3, ZDHHC9, ZBTB12, HOXA5, HOXD3, ZNF563, EP400, PPARG, CITED4, SNAI2, GTF3C2, ZNF160, MED12, ZSCAN4, NFIB, NKD2, ZNF146, ZBTB5, FOXH1, FOXP3, E2F5, DACH1, PPARGC1B, ZNF324, WBP11, HLTF, AHR, SIX3, MED26, HAX1, RBM7, ZNF337, ELF2, NRL, KMT2D, ANKRD2, PRDM8, TBX20, ZNF286A, KMT2E, GTF2A2, ZNF514, ZNF7, FOXD2, PHF6, FOXP1, DLX5, SUB1, SMAD4, LEF1, ZNF586, MLLT6, ZNF300, NR3C1, PHF19, DMRTC2, DAXX, KLF12, PRDM5, RNF2, NFKB1, NR0B2, ASCL1, MITF, ANKEF1, PHF5A, MAFA, POLR2H, TBX10, RBPJL, EHMT1, POLR2F, HSF2BP, KLF8, NOTCH2, DMAP1, CAPN15, NEUROG3, ZNF319, INSM2, HMGXB3, CREBBP, SUPT5H, POLR1D, PHF2, DUX3, FOXG1, RBM15B, RAX, FXR2, ING2, HOXB13, CRY1, KLF14, ZNF20, MCM8, TOE1, POLR1H, HTATIP2, PRDM10, HOXD9, IRX2, THRAP3, DNMT3A, RORB, SMARCC1, NOCT, ANKRD22, NEUROG1, ZSCAN9, BAZ2B, HOXC12, CREG1, E4F1, NEUROD1, BBX, ARID1B, EGR3, HMGXB4, MYCN, SP1, SMARCC2, CXXC1, RXRG, FOXD3, PGR, PRICKLE3, ZNF273, NFYC, ASCC1, HIC1, MAF1, HES7, ZKSCAN1, BRCA1, ADNP2, NR2F2, CERS5, CREM, TCEA1, MYB, GLIS3, REXO4, NCOA1, CSRP3, ZNF205, FOXO3, ZNF23, XRCC5, KDM5A, RUNX1, ZNF711, NKX2-3, POU5F1, NONO, EGR2, ZNF212, SUFU, ZNF10, PRDM14, DLX2, MAML3, PDX1, ZFX, RFX6, ZNF671, CTNNBIP1, PTTG1, PNN, IRF3, RFX7, FOXI1, GTF2IRD1, PBRM1, SOX30, LHX2, SUV39H2, MTA2, ESR2, TFE3, BDP1, FOXB1, XBP1, TEAD3, IRF4, REST, HDX, WWTR1, FUBP3, CBX4, ING5, ZFP41, HTT, NEUROD4, HIC2, ZNF174, FOXN2, ZNF507, NFATC2, PARP1, KDM2B, BTF3, CTCF, ZEB2, TLE6, ETS1, HOXB7, TAF5L, PITX1, TRIB3, ARX, PRDM1, YBX2, ZNF585B, LRRFIP1, NCOA3, LHX5, NAP1L4, ATM, ZNF366, ZNF266, LHX3, ARID3B, ATF7IP, TAF12, SOX4, NEUROD6, ATF6, DIP2C, TBX21, ZNF136, VHL, ZNF385A, ZNF461, HNF1A, MYCL, SMARCD3, RARG, TWIST2, SALL1, CERS2, ILF3, NFYA, PDLIM4, CDX4, ZEB1, ZHX3, LZTR1, CNOT2, NKRF, PHB2, ZNF639, NFIA, ZNF512B, HDAC7, ZNF112, ZNF606, SRSF3, MED23, SCAF1, ZNF766, PLAG1, PER2, ZNF490, EAF1, HELZ, MCM6, ZNF354A, IRF2, NME2, RARB, ZDHHC2, ATF4, HESX1, BMAL2, ZNF449, ARID5B, CITED2, INSM1, HOXC6, ANKRD6, POGK, TBX19, KLF15, SMARCE1, CREB3, HMGN1, SOX8, TLX2, ZFP57, IRF5, HMGA2, PRDM16, POU3F1, DMRT1, ZBTB24, NOTCH4, PDCD11, CHD5, ZBTB38, THAP7, CNOT6, PRDM12, FOXD4, HES2, SSRP1, ZNF285, HMGN2, RBFOX2, CLASRP, ZNF35, SP2, BCL11B, ZDHHC21, VENTX, ZNF419, SOX1, HELZ2, ARID1A, ZNF442, ZSCAN26, HDAC10, NCOA5, BCL6B, POLR2L, SOX12, ZBTB43, RING1, FMR1, SOX7, CTNNBL1, MECP2, NKX6-2, POLR3B, DDX5, YEATS4, VSX2, BZW1, TRIP6, SLA2, RBL1, BRCA2, SFMBT1, YTHDC1, ZNF287, PAX7, ERCC6, TSHZ3, SP100, SLF1, MXD1, BHLHE40, XAB2, CNOT3, EDF1, CEBPE, SOX11, SND1, ZNF276, ZFP36L1, ZNF79, LBX1, NFYB, RAD54B, CHD8, GTF3C3, TFAP2B, IFI16, STAT5B, CRABP2, JADE3, FOXD4L4, TAF1B, TCF21, ZNF583, ZNF439, ZNF202, ZNF785, TBX2, SOX10, KLF13, ANKRD33, TADA2A, RAI1, MYC, PRDM6, MED8, ZFP82, TAF7, CALCOCO1, KNTC1, TFDP3, EEF1A1, ZNF26, ZNF263, ZNF117, DMRTA1, TFCP2, TRIM25, ZBTB33, ANKRD1, ZHX2, ERCC8, DLX6, ZNF274, ANKRD42, ZNF670, ZNF560, ZNF354C, ZKSCAN5, ZNF467, GFI1B, PCGF2, MRTFB, L3MBTL4, BAZ1A, PAX6, NEUROD2, PCGF6, ZNF207, ENO1, SUZ12, TAL1, SNAI1, ASB15, ZNF239, CEBPB, FOXA1, ZSCAN32, TULP3, KDM4C, STAT4, MYF6, ZNF227, POLR3E, RHOXF2, SSX3, PBX1, TFAP2A, UPF1, SNAPC3, AFF4, ETS2, HOXB2, PAPOLB, PKNOX1, ZKSCAN7, CTDSPL, SSX1, SPIC, ZZZ3, SCRT2, DOT1L, TBX6, TP63, ZNF488
Column: 13104_2015_1039_MOESM3_ESM.xls-First_sheet-Approved_symbol

Genes (1970): ZNF581, HNRNPAB, ERCC2, YEATS4, NFATC4, POU5F2, ANKRD30A, ESRRB, ZNF747, ZNF229, HEYL, HES4, PARN, ZNF175, CBX8, SSB, SP4, ILF3, PAX1, FOXD2, HES6, SATB2, GSC, EOMES, ASCC2, ZNF627, CBX3, SSRP1, NCOA2, NR5A1, SOX21, KLF13, RFX1, ZFP91, MYEF2, DPF3, CNOT3, NR4A3, ZDHHC7, ASCL3, PHF21A, SIRT4, RAD51, H1-2, GLI1, GATAD1, ASB6, ZNFX1, PHOX2A, ASH2L, YBX1, PHF21B, ZNF444, PML, ESRRA, PAWR, ABTB3, MLXIP, NFE2, RARA, PTMA, GATA5, PHF19, SLA2, ZNF597, NFYB, ZNF765, AFF3, ZNF469, PLAG1, INSM2, TAF12, DMAP1, RUNX1, LMO4, MED21, SKI, CHD4, ZNF232, TIMELESS, NFIL3, NKX3-1, SMAD6, HNRNPUL1, ZSCAN5A, ZNHIT3, PIAS3, TCEAL1, ZNF568, MAML1, KLF7, CNBP, ZNF593, ZKSCAN7, GTF2I, L3MBTL2, LMX1A, RGS14, JARID2, PRDM9, NEIL2, NR5A2, ZNF71, ZNF700, ZNF491, PLAGL2, TLE2, GFI1, ELK1, STAT2, UIMC1, MBD2, ZNF133, HOXD1, HIC1, TFAP4, HIF3A, PRDM2, NELFB, PLAGL1, RBM7, ING3, VDR, RBM15B, SIRT3, ZNF580, FOXH1, ELL2, ZEB2, OVOL2, SIX3, POLR2J, POU6F1, ZFP36L1, ESX1, MBD3L1, DR1, RUVBL2, BMAL1, PRDM6, TRIM27, HOXD10, RYBP, MEF2D, PPARD, UBE2K, ZNF8, SUPT3H, KLF10, BPTF, ZSCAN2, ABT1, LYL1, ALX1, RREB1, NPAS3, L3MBTL3, GLIS3, ZNF337, NR4A2, STAT6, SNRPB, KAT6B, KDM4A, NSMCE3, ZNF287, RLF, CHD1, ZNF583, E4F1, JUND, PRDM12, MATR3, ZNF708, SAP30, TRIM15, ZNF445, TAF1L, HABP4, CREB3L4, KRABD3, DIDO1, CERS3, IKBKG, ZNF695, NR1D2, SF1, MAP3K7CL, PQBP1, CDX2, MTA2, ZNF785, ZNF225, ZBTB5, E2F4, BRIP1, NFRKB, MED15, H1-4, ALX3, ZBTB10, XAB2, CNOT4, ZNF454, ZBTB17, SNW1, KDM5B, ZNF23, PHF5A, ZNF214, DEAF1, REXO4, ZNF480, ELOC, ZNF382, PPARG, ZNF219, EHMT2, FOSL2, POU3F2, TARDBP, ZNF354A, WBP11, POLR2B, ASB12, SMARCA4, FOXM1, ZNF557, ZNF169, CBX6, ZKSCAN3, TBX3, ARNT, ZNF268, MECOM, POLR2L, NFE2L2, ECD, CTDSPL, ZNF16, NRBF2, BACH2, RAI14, CTCF, ATOH1, ZNF460, CEBPG, BARX1, ASB3, PDLIM4, HOXC10, MED26, ZNF141, TEAD2, ALX4, POU2F2, HDAC4, ESR2, TAF10, POU5F1B, ZBTB48, XRCC5, ZNF250, FOXJ2, FOXP1, TAF9, SCML1, RELB, EN1, YTHDC1, PTF1A, SNAPC3, LHX3, TP63, NEUROG1, ZNF10, SSX1, TAF1B, ZFHX2, HOXA9, NFX1, STAT5B, ZNF606, HEY2, KCNIP3, NAP1L2, PAX5, ZNF707, ZDHHC13, HOXB8, HOXD13, TGIF2, ZBTB24, DTX1, KRABD4, GTF2H3, ETV7, SKIL, USF1, ZNF442, ZNF205, TCEA1, ZNF565, ZBTB39, DNMT3L, MAFG, ZBTB7B, POU4F1, NFATC3, ZFPM2, HAND2, PHF3, PKNOX2, ZNF148, ING1, ZNF551, TLE6, HESX1, MCM9, ZNF554, TRIP11, CHD8, MED27, CNOT7, NFATC1, UPF1, TBXT, SIX6, ZNF33A, NELFE, EBF2, ABTB1, SCRT2, SOX4, IFI16, TSHZ1, VCY, SERTAD1, NHLH2, ZNF83, MED7, BBX, HMGN5, FIZ1, CIITA, H2BC21, RHOXF2, LMO1, ZNF514, NOTCH4, RBM39, ZSCAN22, ZNF711, TLX3, ZNF483, CREB3L3, BHLHE41, OTX2, NPAS2, NEUROD2, RCOR2, TBC1D22A, PBX2, ZNF558, SUFU, PRDM1, ZIM2, SPO11, NCOA5, LHX9, THRAP3, ZNF75D, CALCOCO1, MYT1, PWP1, PRP4K, HIPK2, HHEX, TAF6, HDAC11, NANOG, ZBTB38, JDP2, UBP1, TAF9B, TRIM33, GATA2, ISL2, GTF2H2, PYGO2, H2BC11, ZNF132, BAZ1B, ZEB1, ZNF510, EAF1, ELF1, TARBP1, ASB4, TEAD1, BIN1, MYBL2, HOXB3, NCOA6, SUPT16H, ZNF107, SSX4, ZNF239, HIVEP1, TRIP4, PHF7, PER3, BRDT, TFCP2L1, POLR3F, ZNF433, NR0B2, DMRTB1, NFAT5, ZDHHC16, ZKSCAN1, IKZF3, SIRT7, AR, ZBTB21, SUPT5H, NR4A1, TCF12, KLF1, VAX1, TCF4, FOXP2, SRF, RFX6, RFXANK, ZNF43, ZNF180, MBD1, MRTFB, POLR2H, NFIC, NR2F2, HOXB1, HNRNPK, DMRT1, PPAN, ZNF75A, DENND4A, ZBTB33, RAX, SOX1, ZNF679, CAVIN1, PLRG1, DNMT1, ZFY, MXD1, KDM5C, MCM3, MED4, PRDM4, ASCL1, ZSCAN4, VSX2, HOXB6, ZNF213, FOXN2, SNAPC1, ZNF823, CTNNBL1, ZHX2, ZNF343, MPLKIP, HDAC7, RXRB, GTF2A1L, TWIST1, DEDD, SMAD7, EED, ANKRA2, FOXO1, DHX38, HOXA5, CREBZF, KAT6A, ZNF90, CREB5, HNF1A, ZNF124, FOXG1, TADA2A, ZFP36L2, ELF2, ZNF274, RLIM, TBX1, CRAMP1, ZNF136, SNIP1, ASCL2, ZIC1, PHF10, SMAD4, FOXO3, MCM5, RBL2, ARID4A, ZNF253, E2F8, KLF2, TONSL, MTF1, ZNF76, TOX, CREM, HOXB7, ZNF311, OVOL1, ZNF138, CREB3, NR2F6, PHB2, KLF14, TCF3, VHL, ZNF395, ATF2, ZNF626, MTF2, HLTF, BHLHA15, CREG1, TOX3, FOXP4, TCF19, ZNF420, ASCC3, PDLIM1, TRIM31, PHTF1, STAT1, SOX15, SCAND1, WDHD1, PARP1, BACH1, SOX3, ZNF639, EWSR1, ZNF486, E2F1, KHSRP, GTF2F2, CEBPB, SNAI3, HIVEP2, SP8, TP53BP1, HSF2, TCERG1, ARID1A, KDM5D, MED8, KDM2B, FOXE1, ZHX1, TNFAIP3, MCM7, ZBTB43, ZNF80, ZNF235, SAFB2, PBX1, SMAD9, ESR1, POLR2G, NHLH1, TCF20, ZNF540, AFF4, NFIB, JADE2, GTF2F1, RBL1, TFEC, NAB2, SNRNP27, INTS12, NR1H4, MSX1, ZNF189, MED6, NEUROD6, TSHZ3, CITED1, RBMX, ZNF37A, BRCA2, EP400, ZNF354C, FOXN1, SIRT5, FOXL1, ZIC2, PRDM8, SP110, PAX8, SMAD5, RARG, ZFPL1, ZNF366, MED30, ZSCAN23, POLR1E, ZNF273, SOX7, AHCTF1, IVNS1ABP, MYOCD, ZNF611, MED13, NONO, SUPT6H, MYC, EPAS1, NKX3-2, NOCT, SFPQ, ZNF254, ZBTB8A, PHF14, ZNF174, HMGA1, POLR3E, TBX15, NR1I2, HIF1A, ZNF221, ZNF493, ZNF92, RFC1, GMEB1, KLF4, HSFY1, L3MBTL1, DLX3, PHF20, RUNX2, ZNF688, NELFCD, ZNF512B, ASB9, NEUROD4, EIF2AK2, PAX2, ISL1, ZNF286A, ORC2, POLR3H, TIAL1, BCL6B, CHAF1A, TFAP2A, FIGLA, SNRPD1, HES7, CERS4, TBP, JRK, FOXK2, MYF5, ZNF345, SIRT1, ZNF217, ZNF646, ZNF786, HOXC13, ZNF394, REST, SPIC, ZBTB46, NPAS1, ZNF263, DLX6, BCL11B, TRRAP, DUX3, TGIF2LY, ZNF649, ZC3H4, SMARCD2, ZNF302, HOXC8, PAX7, ZNF641, CEBPA, TAF4, SMAD2, USF2, DLX2, ATF4, BRWD1, GLIS1, LMX1B, GFI1B, SCML2, HIC2, ZNF267, TAF5L, ANKRD1, SALL3, ZNF135, HDAC8, ARX, SMARCA5, FOXD4L4, PGR, ZNF24, FUBP3, MLLT6, LMO2, POU4F3, HMG20A, BRPF1, HOXC4, SIRT2, TRIM16, MEF2C, CRY1, PRDM14, SOX10, ZNF215, TSC22D2, NR1I3, ZNF584, XRCC3, IRX6, IRF5, NAB1, POLR3K, FHL2, ZNF461, ZNF182, RFX7, SSX5, ZNF35, ZNF547, NFKB1, RHOXF1, MEN1, NFYA, OLIG1, MZF1, SMARCA1, MLX, CIC, ZNF471, FOXC1, MIXL1, MEF2B, ZNF350, ELF5, ZFP30, CBFB, TEAD4, KAT2B, ATF1, H1-5, HDAC1, ANKRD55, ASH1L, CBX7, NFIX, JUNB, TCFL5, ZNF230, ZNF143, HCLS1, FOXB1, CNTRL, GTF3C3, RNPS1, BOLA1, SOX6, RNF19A, CDX1, ZNF347, ZFP62, NMI, ZNF862, DNAJC2, FEV, PRDM16, ZNF513, HOXD9, NELFA, ZBTB25, GSX2, GTF3C4, PKNOX1, SPDEF, SIX4, TTF2, PNRC2, FBXO7, NPM1, LHX6, ZNF404, ZNF18, MAFA, HSF2BP, KLF16, CBFA2T2, FOSB, WWP1, LZTS1, JAZF1, POLR2A, NAA15, KMT2B, MDM4, NKX2-5, ZNF738, MEIS3, ATF5, CERS5, LZTR1, PCBD1, POU2AF1, TULP4, MED14, LMO3, ZNF285, ARHGAP35, DDX54, STAT4, RXRG, CNOT6L, FBXL19, UTF1, ZFX, EBF3, TBX5, HMGA2, SMARCD1, POU2F1, ELOA, FOXD1, SRSF10, GTF3C2, ELK4, NCOR1, SCMH1, TAF13, ZSCAN31, FOXL2, ZNF519, ETS1, SP140, MXD4, ZNF177, SMARCA2, SMYD1, MCM4, POU5F1, EIF5B, GATA1, SOX17, BAZ2B, ZNF449, ZNF566, ZFHX3, DDB1, TBX4, GLI3, RNF141, TAF11, ZBTB16, GSC2, NKX2-1, HES2, ZBTB37, HAND1, RBAK, CARF, PBRM1, ZNF397, ZSCAN1, SETBP1, ZNF689, ZSCAN10, HTT, GLIS2, RBBP8NL, ZNF275, TFAP2E, KLF15, HMBOX1, ELL, ZNF117, ZNF407, ZNF585A, ZNF157, HMGB4, BTG2, GCFC2, ZNF101, RBM15, YAF2, PDCD11, SALL2, PHF1, HELZ2, RFX5, ZNF22, GCM2, ZNF582, ZBTB18, BZW1, SCAF8, GTF2H1, SMURF2, ZKSCAN5, NR0B1, TAF5, DOT1L, HDX, PROX1, ZNF549, AGAP3, CBX4, ZBTB3, NKX2-2, ZNF44, DNMT3A, ZFP90, ZFP14, MAF1, ASB8, ZNF85, NKX6-3, HMGB2, ERF, BOLA2, SRCAP, SUPT7L, ZNF490, NANOGNB, ZBTB22, ZNF211, TGIF2LX, PPARGC1A, ZDHHC6, SOX30, SOX9, HOXB2, TRIM28, HMGXB4, TGIF1, MAML3, ZNF768, ZNF280B, HOXB9, SIM2, SUGP1, ERCC3, CREBL2, ZNF563, ZNF440, KDM4C, OLIG2, ANKRD6, KMT2A, BRF1, ZNF502, TBX19, COPS5, POLR3C, ZNF436, TCF7L2, ZNF292, ZNF383, SRSF5, GMEB2, ZSCAN18, PA2G4, SRSF1, SOX11, HBP1, ZNF570, PBX4, ZMYND11, GATA4, ANKRD2, ZNF462, ING4, ERG, ZNF410, ZBTB6, EGR3, MEOX2, PHF23, POU2F3, TFPT, ZSCAN16, ZNF423, SS18L1, HOXA2, YEATS2, ZNF335, FUBP1, EVX1, RORA, FOXD4L1, ANKRD10, ZNF224, PAPOLB, EDF1, ZNF154, TCF7, DLX5, SMARCC2, SRSF8, ANKS1A, RAD54B, ZNF236, CREBBP, IKZF1, BRPF3, TULP3, ZNF512, E2F2, HMG20B, SHOX, KLF3, TRIB3, NFKBIA, AIRE, PHF13, H2BC9, PRRX2, NFKBIB, NDN, TLE3, IKZF2, SOWAHC, TBX22, GATA3, GTF2A2, MSC, ZNF644, CSDE1, ZBTB32, ZNF559, ZSWIM4, NIFK, ZNF77, TLE5, PER1, CREB3L1, STAT5A, ZNF212, SNAI2, MNT, SP100, NR2C2, PGBD1, ZNF441, ZNF84, KHDRBS2, ZNF326, LHX2, BHLHE40, PCGF2, RB1, TBX6, ZNF160, GATAD2A, ZNF564, ESRRG, PIAS1, SMARCAD1, ZFP2, ERCC8, ZNF610, SNAPC4, ZFP36, ZNF408, ZNF257, ZFP57, TBX2, EEF1A1, CLOCK, BNC1, BCOR, ZNF334, MNX1, ZKSCAN4, ZNF713, ANKS3, ETS2, FOXE3, TAX1BP3, ZNF296, ZNF134, ZFP28, ID3, WT1, FUS, ZNF875, JMJD1C, HIRA, POLR2I, DIP2C, PBX3, NCOA3, MYOD1, ZMYM2, SOX13, PAX3, POLR2K, TIGD4, TAL2, PEG3, PIAS4, ZNF280A, HMGXB3, ZNF7, ANKRD54, ZNF592, ZNF623, KDM4B, TLE1, SMAD1, CLASRP, ZNF317, KMT2E, ZNF431, TBX18, ETV5, CEBPZ, PURA, RARB, KMT2C, CHD7, HIF1AN, CTDP1, SALL1, ZNF70, EBF1, HSF4, POLR2E, RBM14, EYA3, NFKBIZ, TLX2, RFX3, CELF3, KDM5A, HOXD8, ANKRD53, RERE, CUX2, SUGP2, ZNF670, TOX4, NSD1, RNF2, CITED4, APBB2, MXD3, TSC22D4, THRA, PHF2, PHF6, CRABP2, HOMEZ, ZNF331, HOXA13, ID2, CDX4, MCM6, LIMD1, AATF, MCM8, NFE2L1, TRIM29, IRX1, DACH1, SSBP2, ELAVL2, ZNF341, TGFB1I1, DBP, ZHX3, TFDP2, APEX1, HMX1, MEOX1, CSRP3, YBX3, ZNF12, APBB1, SSX2, RNF14, CSDC2, NOTCH2, POLR2J2, ENO1, FOXF1, HOPX, RFX4, GABPB2, CREB1, TADA3, ZNF556, MYT1L, HOXA10, ASB11, TSG101, RUVBL1, SPIB, LCORL, ZNF358, SMARCC1, COPS2, SHPRH, ZNF142, KHDRBS1, ZNF30, DPF2, ZNF256, KLF12, SSBP4, ZNF234, ZDHHC9, PER2, SIX2, CTNNB1, GLI4, PTTG1, DEK, PREB, ZNF19, E2F3, FMR1, SOX5, SMARCE1, BTG1, URI1, TMF1, ZNF300, ZNF451, ZNF766, BATF3, TFAP2C, ID1, BARHL2, POU1F1, HOXC5, LHX4, SEC14L2, NEUROG2, CTCFL, SRRM1, GTF2IRD1, ARNT2, HR, TAF4B, MAFB, ZNF319, TAF15, KLF6, BUD31, SIM1, PAX6, ZNF121, SAFB, GTF2B, ZNF324, SATB1, NR1D1, TOPORS, ZNF354B, ZNF586, ZKSCAN8, MYB, ETV4, LBX1, ZNF426, PITX1, TAF6L, THRB, AHR, TRIM32, NKD2, ZNF17, ZNF3, BDP1, GTF2H4, FOXD4, SUZ12, BCL11A, ZNF500, ZNF155, MAZ, GZF1, MKX, ZNF578, SPOCD1, ZNF764, NFKB2, SIX1, DMRTA1, PHF12, ZNF439, ZDHHC1, POLR1A, GRHL1, ZNF202, DMBX1, ZNF81, HOXC6, ZNF473, ASB1, MEF2A, ELK3, ZBTB12, ZNF227, BARHL1, GBX2, SOX14, ZNF140, ANKEF1, SMAD3, ZNF671, ZBTB14, FOXO4, HOXA7, FXR1, HNF4G, ZSCAN26, ANKRD49, HMGN1, HNF4A, TOB1, MAF, CRX, ZNF589, TAL1, ZNF197, NME2, CNOT6, RNF6, ZFPM1, TCF15, H1-6, PAX4, FOXQ1, OTX1, AKAP17A, ELOB, ST18, ANKZF1, ZBTB7A, MRTFA, DPF1, EYA4, ZNF91, TAF1A, ZNF2, HOXC12, TLX1, HELZ, SLC2A4RG, MECP2, PPARA, NFIA, NAP1L4, NR2E3, ILF2, CHURC1, PRDM7, ZZZ3, L3MBTL4, MAX, H1-10, PAPOLA, ZNF266, ZNF488, ARID4B, SCAF1, LIN28A, SNAPC5, ATF3, EPC1, ZNF615, BAZ1A, SRSF2, NR1H2, ZNF419, MSX2, DDX20, GATA6, DEDD2, MIS18BP1, TCF7L1, SHOX2, MMS19, SSX3, FOXF2, RBMXL2, HOXA11, TOX2, MSL3, RSF1, ZNF396, ELF4, GATAD2B, BARD1, DMRT3, CNOT8, HDGF, ZBTB1, ZNF276, CNOT2, IRX3, NCOA4, DAB2, ZNF432, MED12, ATF6B, ARID3B, SND1, MED31, ZFP1, E2F5, ZNF555, YY1, H1-3, OLIG3, HOXA3, LCOR, TFDP3, ZNF638, PITX3, EHF, ZNF48, H1-0, TCEA2, HLX, ZNF417, GCM1, TBX21, HOXB5, MED20, UBN1, JADE3, FOXC2, TBR1, ZNF507, IKBKB, TP73, HCFC1, TOE1, ZNF595, ETV2, LHX1, CAPN15, TEAD3, PROP1, MAFF, ZSCAN12, GLI2, BTAF1, EBF4, STON1-GTF2A1L, H2BC15, ATF7, ZNF550, ADNP2, ZBTB2, TWIST2, UBTF, ZFP37, TARBP2, POU3F1, APC, ZNF32, KLF11, ZFP41, TBL1X, PHOX2B, DDIT3, FOXP3, ZNF282, FOXJ1, RFX2, FOS, ZNF33B, HDAC10, LRRFIP1, SALL4, HNRNPD, CASZ1, NFATC2, NAP1L3, MNDA, HTATSF1, ZNF207, ZNF223, DMRT2, COIL, KANK2, NOTCH3, EGR4, NFYC, NKRF, PMS1, ZNF446, ZNF114, POU4F2, BRD1, REL, ANKRD33, EMX1, ZFP64, RING1, ASB10, ZNF281, ZNF200, MLLT1, ARID3A, ATF7IP, POLR2F, DACH2, ZIM3, ABL1, HOXB4, CXXC1, ZNF675, FHL5, DMTF1, ZSCAN21, EGR1, IRX2, ELOA2, HMGN4, ZNF34, GSX1, TAF7, FOXA1, FOXN3, TCEA3, SAP18, RBPJ, POLR2D, BARX2, KLF5, ZNF677, ZNF443, BCL3, DRAP1, SP2, TFAP2D, MTA1, HSBP1, HOXC9, MED17, ING5, ANKRD45, ARID1B, CITED2, ZBTB35, TRIP6, SNAPC2, DCP1A, ZNF709, NEUROD1, AEBP1, ZNF277, ASXL1, ZNF596, E2F6, RNF4, TBPL1, BATF, CHD2, H2BC6, TCEANC, KLF8, ZNF430, THAP7, GTF2A1, ZNF45, PCGF6, FOSL1, ZNF208, NRF1, NR2F1, RUNX1T1, HEXIM1, FOXS1, ADNP, HOXA4, NCOA1, SRSF6, ASCC1, ZNF613, ZFP82, IRF9, KAT7, SIX5, NKX6-2, ATF6, ZNF624, BLZF1, RBBP7, MEIS2, NR2E1, PRDM5, ONECUT2, DLX4, CBFA2T3, TBX20, VGLL1, GTF2E1, ZNF184, TFE3, ZRANB2, XPC, BCLAF1, POU3F3, DDB2, POU6F2, SIN3B, ERCC6, HMGN2, POLR3B, PRICKLE3, ZNF26, TFDP1, FXR2, GTF3C5, RBCK1, IRF3, HDAC5, PYGO1, SLF1, ZNF79, HOXD11, ZNF496, SUV39H2, HOXD3, AEBP2, SREBF1, ESPL1, ZNF304, ZNF418, CERS2, VSX1, PAX9, JMY, FOXA2, RORB, MEIS1, BCL6, MTA3, MYCBP, SAP30BP, ZNF384, MYF6, CTBP1, SP7, NR3C1, NFXL1, ZIC3, IRF4, FLI1, ZNF587, ZNF429, EHMT1, IRX5, INSM1, ZSCAN32, LHX5, POLR3A, MITF, PITX2, MXI1, H2BC5, NR3C2, HDAC9, PAPOLG, SSBP3, PCBD2, ALYREF, SUB1, CENPB, MYBBP1A, ATM, POLR1H, ZNF669, ZNF573, ZNF655, SERTAD3, POGK, MCM2, SP3, ZNF195, HNF1B, DMRTC2, IRX4, TFCP2, ZNF544, AIP, ETV3, IRF6, ZDHHC2, PSIP1, TRIM5, GTF3C1, ELL3, TBX10, ZNF501, HOXD12, NKX2-3, CUX1, EP300, TRERF1, POLR1C, MED23, RAI1, PBXIP1, ETV6, HLF, ZNF14, ZNF112, RFXAP, RELA, EYA2, TCOF1, TFAP2B, LEF1, POLR1D, IRF8, TAF1C, HDAC2, PAXBP1, PRDM10, SERTAD2, ZNF264, CHD5, BRD8, ID4, ZSCAN9, BMAL2, TBC1D2B, H2BC3, SREBF2, HOXA1, MPHOSPH8, ZNF226, EZH2, ZBTB34, ZNF385A, SRY, LDB2, HDAC3, NRL, HINFP, ZDHHC21, ATRX, ZBTB45, SPZ1, DAZAP2, CSRP2, ZNF146, NSD3, NUPR1, TRIM25, TRPS1, TAF1, ZNF577, FANK1, PDX1, PRDM13, ZNF251, JADE1, NKX2-8, MYCL, ETV1, HSF1, ZBTB11, RAD51B, HOXC11, SCRT1, PPARGC1B, ZNF416, DAXX, IRF7, SIN3A, ZFP42, YBX2, RXRA, HTATIP2, ELF3, ZNF100, ZNF222, LDB1, MYOG, HNRNPR, KAT5, BMI1, ZBTB20, KDM2A, HSFX1, TRIM22, AFF1, MED16, H2BC8, NSD2, ZDHHC15, ASB15, POLR3D, XRCC6, SOX12, SOX8, RUNX3, ZNF524, ZNF546, VEZF1, HOXB13, CTR9, ZNF567, TEF, NR1H3, SOX2, TRIM21, TRIP13, RBFOX2, NKX6-1, ZNF571, NCOR2, ZNF74, MYNN, ING2, ANKRD42, MBD3, STAT3, POLR2C, NEUROG3, TFEB, ZNF248, PATZ1, ZNF714, HMGN3, MED1, DDX5, ARID5B, HEY1, NFKBIL1, ZNF585B, CRTC1, SMARCD3, MYBL1, TOP2B, PRRX1, ZBTB26, POLR1B, ZNF41, MYCN, EGR2, HIVEP3, KLF9, HAX1, SNAI1, EZH1, ZNF599, ZNF467, TSHZ2, FOXN4, SRSF9, MLXIPL, SPEN, SMARCB1, GABPA, EMX2, TCF21, RAX2, IRF2BP1, SPI1, TP53, GTF2E2, MLLT3, TCEANC2, FOXI1, HMGB3, FOXJ3, KMT2D, BRCA1, C1D, VAX2, FOXA3, RBPJL, ZNF398, EN2, ANKRD22, GON4L, SFMBT1, PHF8, SFSWAP, HOXD4, NRIP1, FCMR, MLLT10, CEBPD, CEBPE, VENTX, DLX1, VGLL2, SRSF3, IRF2, ZBTB40, KNTC1, ZNF333, IGHMBP2, ZNF93, NFE2L3, PIAS2, BTF3, POU3F4, RBBP4, FOXD4L3, PNN, ZNF283, PIR, MAFK, CENPK, HES1, ZNF560, ZNF479, JUN, SUPT4H1, ZNF653, CTNNBIP1, RORC, FOXD3, ZNF20, ONECUT1, HOXA6, WWTR1, BRD7, ANKRD7, H2BC4, CDC5L, IRF1, TRIM24, ZNF25, NR2C1, ZNF778, NPM2, ZBTB9, SP1, TSC22D3, XBP1, TSC22D1, ZNF165, GTF3A
Column: 13104_2015_1039_MOESM3_ESM.xls-First_sheet-HGNC

Paper: PMC4373352 (part 3 of 3)
